Gene lists read by software from the paper's tables and supplementary files (Rummagene). Names were converted to human gene symbols, whatever the organism studied; row order is not kept.

Genes (126): CSRP1, KIF2A, PRDM15, BBS1, SUN2, BTNL9, ADAR, B4GALNT4, ZNF800, TTC28, MINDY1, EPX, PLIN2, PRTN3, CRYBG1, MAP7D2, RGS10, DSTYK, DACT3, MEFV, FCN3, WDR33, ANKRD34A, IFT140, SAP18, PIF1, SERPING1, DDX54, VPS13B, NF1, HEATR4, FOLR3, MYO9B, KRT1, ADAMTS19, SMARCE1, ARHGAP21, CUL2, XPO4, ATR, WHRN, SPTAN1, GP1BA, GATM, CFAP47, KIRREL2, PASK, CHGA, TRIM33, ARHGEF6, PLXNC1, MYO10, PHACTR2, ATP2C2, CCDC18, CRYZL1, KIAA1755, SCAMP2, MDGA1, ERMP1, DCD, RTCA, CDKL5, DNAH14, GPATCH8, AGBL3, OSBPL10, TBC1D30, KANK2, TDRD6, OTOGL, WDPCP, TBC1D9B, EML4, PPIG, GSTT1, EPM2AIP1, RBCK1, CDK13, MIB2, DHRS7C, TSPAN10, PAPSS2, CYFIP2, LRCH3, RBMS1, PLTP, ATG9A, RAB38, GRID2IP, CCDC33, MAGED2, IGF2, PCDHA5, PLCD4, CEP192, NEFH, DCAF1, STT3A, RP1, ANO3, SOWAHA, ZC3H3, ZBTB38, PCNX1, MYL1, SBF2, SORBS2, GOLGA5, MYH9, CHD2, CIMAP2, ATP7A, CNTFR, TIMELESS, CPB2, MMRN1, LRRK2, MN1, COL11A2, SMARCA1, ANKIB1, GIPC1, KRT9, MAX, SLC12A2
Column: Table2.xlsx-Table_S2-Gene_names

Paper: PMC12350109
